Paper: PMC3337601
Source: Rummagene, which extracts columns of genes from supplementary tables. Genes are given as human symbols even where the study used another organism, and not in the table's order.

Column: CDI2012-791392.pdf-0-TLRs; CDI2012-791392.nxml--TLRs
Caption: Several proinflammatory factors produced by AECs in response to mycobacteria infection are listed in **Table 2**  Epithelial cell produced chemokines and cytokines against mycobacteria infectionsTNF-αIFN-γGM-CSFIL-1IL-4IL-6IL-8 (CXCL8)IL-10IL-18IL-27IP-10MIGI-TACMCP-1
Genes (9): TLR1 TLR2 TLR3 TLR4 TLR5 TLR6 TLR7 TLR8 TLR9

Column: CDI2012-791392.nxml--Inflammatory_factor
Genes (10): CCL2 CXCL10 CXCL11 CXCL9 IL10 IL18 IL1B IL27 IL4 IL6
